Paper: PMC12223336
Gene lists read by software from the paper's tables and supplementary files (Rummagene). Names were converted to human gene symbols, whatever the organism studied; row order is not kept.

Column: CHEM-31-e202501613-s001.docx-16-Unnamed_0; CHEM-31-e202501613-s001.docx-24-Unnamed_0
Genes (10): F2, C9, C4A, C3, C6, C7, C5, F3, C2, C12orf57
